Paper: PMC10239843
Source: Rummagene, which extracts columns of genes from supplementary tables. Genes are given as human symbols even where the study used another organism, and not in the table's order.

Column: DataSheet_1.pdf-6-GUSB
Caption: expressed intracellularly and 48 extracellularly according to data from Matos et al., 2019 ( **Supplementary Tables S2**)  Click here for additional data file
Genes (21): IL33 PTGS2 STAT6 TRAF2 HPRT1 NFKB1 SDHA IL1R1 SOCS2 SIRT1 RPL19 IFNG SOCS4 IL6 IL1B SOCS1 ICAM1 RELA SOCS3 PYCARD IL18

Column: DataSheet_1.pdf-185-Probe
Caption: expressed intracellularly and 48 extracellularly according to data from Matos et al., 2019 ( **Supplementary Tables S2**)  Click here for additional data file
Genes (26): CCL5 IFNG CX3CL1 CD36 CASP4 IL18 FASLG HPRT1 ARG1 CASP1 GUSB IL1R1 IL33 CASP3 DEFA1 FAS ARG2 IL1B CAMP DEFB1 ICAM1 DEFB4B CXCL8 CISH CASP5 BCL2
